Paper: PMC12513000
Gene lists read by software from the paper's tables and supplementary files (Rummagene). Names were converted to human gene symbols, whatever the organism studied; row order is not kept.

Column: main.nxml-Table_1-Regulators
Genes (6): VIRMA, YTHDC2, FTO, METTL14, YTHDC1, METTL3
